Paper: PMC7288470
Source: Rummagene, which extracts columns of genes from supplementary tables. Genes are given as human symbols even where the study used another organism, and not in the table's order.

Column: 12967_2020_Article_2391.nxml--Gene
Caption: 9 different genes with a current clinical utility for each hereditary cancer condition (Table **2**)  Pathogenic variants (PV)ATMBLMBRCA2BRIP1CHEK2MLH1MSH2MUTYHPMS2
Genes (9): BRCA2 PMS2 BRIP1 MSH2 MUTYH BLM CHEK2 MLH1 ATM

Column: 12967_2020_2391_MOESM1_ESM.xlsx-Sup1-Unnamed_2
Caption: NGS implementation in our diagnostic routine, we further investigated the VUS with MAF < 0.0**1**  Additional file 1.Table S1. CADD score of the different VUS identified in the genetic analysis
Genes (29): CDH1 RAD51D EPCAM BRCA1 NBN MSH6 ATM POLE PRKAR1A BLM ATR MEN1 BRCA2 BRIP1 CHEK2 MRE11 RAD50 MUTYH POLD1 MLH1 FANCM PMS2 APC BMPR1A MSH2 BARD1 ABRAXAS1 PALB2 KRAS
